Paper: PMC7465798
Source: Rummagene, which extracts columns of genes from supplementary tables. Genes are given as human symbols even where the study used another organism, and not in the table's order.

Column: 12931_2020_1496_MOESM1_ESM.docx-1-Unnamed_0
Caption: kits were available to pull the sequentially identified samples for thaw and aliquot. Batch **1**  Additional file 1: Supplement Table 1. Processing Batch by Emphysema Status in Smokers (222 subjects). Supplement Table 2. Batch Comparisons for Emphysema and Non-Emphysema: P-value: Wilcoxon rank sum test before and after standardization. Supplement Figure 1. Box plots for the logarithm to the base 2 of TIMP-1, -2 and bead immunoassay for Matrix Metalloproteinases-1, -2, -7, -9 by Emphysema Status in Smokers in Batch 1 and Batch 2. (222 subjects)
Genes (6): TIMP2, MMP1, TIMP1, MMP2, MMP7, MMP9
